Paper: PMC7938150
Gene lists read by software from the paper's tables and supplementary files (Rummagene). Names were converted to human gene symbols, whatever the organism studied; row order is not kept.

Column: main.nxml--Gene; mmc1.docx-0-Gene; mmc1.docx-1-Gene; mmc1.docx-2-Gene; mmc1.docx-3-Gene
Caption: Gene-based analysis results are presented in **Table 3**  Gene-based analysis of the association of genetic variants in enamel-formation genes with the risk of dental cariesENAMAMELXKLK4TUFT1MMP13AMBNMMP2TFIP11MMP20MMP8MMP3MMP9
Genes (12): TUFT1 MMP3 MMP20 TFIP11 ENAM KLK4 AMELX MMP9 MMP13 MMP2 MMP8 AMBN

Column: mmc1.docx-4-Gene
Caption: Supplementary Data 1
Genes (11): AMBN ENAM MMP13 MMP2 MMP9 TUFT1 MMP20 MMP8 MMP3 KLK4 AMELX
